Gene lists read by software from the paper's tables and supplementary files (Rummagene). Names were converted to human gene symbols, whatever the organism studied; row order is not kept.

Genes (6): CETP, GCKR, LPL, APOA5, APOB, APOA4
Column: v1.xml-Table_2-Gene

Genes (5): APOB, CETP, LPL, APOA1, GCKR
Column: v1.xml-Table_2-Locus

Paper: PMC4907838
